Paper: PMC10982514
Source: Rummagene, which extracts columns of genes from supplementary tables. Genes are given as human symbols even where the study used another organism, and not in the table's order.

Column: fonc-14-1374094.nxml-Table_1-Chromosomal_localization_in_house_mouse
Genes (10): ACOT11 ACOT12 ACOT13 ACOT2 ACOT4 ACOT6 ACOT8 ACOT9 THEM4 THEM5
